Paper: PMC12408344
Gene lists read by software from the paper's tables and supplementary files (Rummagene). Names were converted to human gene symbols, whatever the organism studied; row order is not kept.

Column: 41564_2025_2077_MOESM1_ESM.pdf-29-T2; 41564_2025_2077_MOESM1_ESM.pdf-31-T2
Genes (6): ANKRD11 CD1A CD2 CD4 CD6 SLC25A5
